Paper: PMC10655258
Gene lists read by software from the paper's tables and supplementary files (Rummagene). Names were converted to human gene symbols, whatever the organism studied; row order is not kept.

Column: 12967_2023_4611_MOESM1_ESM.docx-0-Amplicons
Caption: Anti-Flag agarose beads (23**1**)  Additional file 1: Table S1. List of primer and shRNA sequences used in this study. Table S2. List of TCGA cancer types.Table S3. List of antibodies used in this study. Table S4. List of palmitoylation-related genes. Table S5. Docking information of BI-2536 and palmitoylation-associated proteins
Genes (32): ZDHHC3, ZDHHC4, GAPDH, ZDHHC24, LYPLA2, ZDHHC9, ZDHHC1, ZDHHC22, ZDHHC19, ZDHHC14, ZDHHC17, ABHD17A, ZDHHC12, ZDHHC16, PPT1, ABHD17C, ZDHHC7, ZDHHC20, ZDHHC13, ZDHHC21, ABHD17B, ZDHHC2, ZDHHC18, MYC, ZDHHC23, ZDHHC6, LYPLA1, PPT2, ZDHHC5, ZDHHC11, ZDHHC15, ZDHHC8

Column: 12967_2023_4611_MOESM1_ESM.docx-5-Gene
Genes (23): ZDHHC23, ZDHHC13, ZDHHC3, ZDHHC4, ZDHHC17, ZDHHC11, ZDHHC21, ZDHHC16, ZDHHC20, ZDHHC9, ZDHHC8, ZDHHC6, ZDHHC19, ZDHHC12, ZDHHC2, ZDHHC15, ZDHHC5, ZDHHC24, ZDHHC18, ZDHHC14, ZDHHC22, ZDHHC1, ZDHHC7

Column: 12967_2023_4611_MOESM1_ESM.docx-6-Gene
Genes (7): ABHD17C, PPT2, LYPLA1, PPT1, LYPLA2, ABHD17A, ABHD17B

Column: 12967_2023_4611_MOESM1_ESM.docx-7-Protein
Genes (30): PPT2, ZDHHC20, ZDHHC23, ZDHHC6, ZDHHC9, ZDHHC8, ZDHHC5, ZDHHC16, ZDHHC11, ZDHHC18, ZDHHC15, ABHD17B, ZDHHC19, ZDHHC13, ZDHHC7, ZDHHC21, LYPLA2, ZDHHC12, ZDHHC22, ABHD17C, ZDHHC4, ZDHHC1, PPT1, LYPLA1, ABHD17A, ZDHHC3, ZDHHC17, ZDHHC14, ZDHHC2, ZDHHC24
